Paper: PMC11397499
Gene lists read by software from the paper's tables and supplementary files (Rummagene). Names were converted to human gene symbols, whatever the organism studied; row order is not kept.

Column: sciadv.ado5545_sm.pdf-3-Specificity
Genes (25): B3GAT1 CCR5 CCR6 CCR7 CD14 CD19 CD2 CD24 CD27 CD28 CD38 CD4 CD8A CXCR3 CXCR5 ENTPD1 FAS IL3RA IL7R KIR2DS1 KLRC2 NCAM1 NCR3 PTPRC THBD
